Source: Rummagene, which extracts columns of genes from supplementary tables. Genes are given as human symbols even where the study used another organism, and not in the table's order.

Genes (15): ATP8B2, IL12RB2, TNFRSF8, KCNC4, UTP11, PRXL2B, PLK3, ZBTB48, DCLRE1B, DNAI3, LCE1D, ADAM15, CDC7, ARHGEF16, KLHDC7A
Column: medoral-20-e167.pdf-4-Gene_Symbol

Paper: PMC4393979
